Paper: PMC9530879
Gene lists read by software from the paper's tables and supplementary files (Rummagene). Names were converted to human gene symbols, whatever the organism studied; row order is not kept.

Column: CAS-113-3449-s002.docx-1-Gene
Caption: phosphatase inhibitor cocktail (Nacalai Tesque). The protein bands were detected by enhanced chemiluminescence. Table **S2**  Table S1‐S7  Click here for additional data file
Genes (6): TNFRSF8, PTGS1, KLK8, KLK5, PAX8, KATNB1

Column: CAS-113-3449-s002.docx-2-Symbol
Caption: phosphatase inhibitor cocktail (Nacalai Tesque). The protein bands were detected by enhanced chemiluminescence. Table **S2**  Table S1‐S7  Click here for additional data file
Genes (106): APCDD1, DAW1, HOGA1, SALL3, HPCAL1, MAP3K19, MMP24, PRND, CFAP70, TLR2, GDF5, USH1G, TNFRSF11B, CCDC152, FAM81B, KRT15, SCIN, MPZL2, DRC11, CGN, PRKCG, ZIC3, BIVM-ERCC5, CFAP54, NOTUM, ATP10B, TP63, KLK8, SBK2, TFAP2C, CYP26A1, DLX3, ALKAL2, MYO5C, DRC1, B3GNT3, CDON, SLAIN1, LAMB3, KREMEN2, SSTR3, SSC4D, CYP39A1, SCNN1G, AGTR1, FAM110C, KCNK5, KLK5, CBLN1, FOXJ1, RSPH1, RBM47, LRP2, WNT7B, CFAP52, SLCO2A1, RHPN1, PDGFB, SYT13, STOX1, SLC39A12, GDPD2, STC1, TNNT1, PROC, MEDAG, BICDL1, KLHL32, MSLN, ADGRG2, MUC16, PTGS1, HLA-C, RSPO1, UBXN10, SPAG6, MAPK15, KLK6, AQP3, PATJ, KIAA1210, BMP3, SMPDL3B, MYCN, MYO5B, PSD4, WWC1, CLUL1, KLK7, SIM2, NELL1, GPR143, RAB36, GPM6A, CP, FGF9, DYNLT5, TTR, EPCIP, NME9, STOML3, MMRN1, PAX8, SSTR1, CFAP91, SFN

Column: CAS-113-3449-s002.docx-3-Symbol
Caption: phosphatase inhibitor cocktail (Nacalai Tesque). The protein bands were detected by enhanced chemiluminescence. Table **S2**  Table S1‐S7  Click here for additional data file
Genes (25): CPED1, TFPI, GDNF, SPON2, GLP2R, ART4, ALDH1L2, FSHR, ITGA1, PLSCR5, STC2, DLX5, SLC7A5, TRIM22, SYNPO, SLC4A8, CCN4, SLC24A3, LRRTM4, WARS1, ZEB2, SMCO3, CHAC1, ASNS, HUNK

Column: CAS-113-3449-s002.docx-4-Symbol
Caption: phosphatase inhibitor cocktail (Nacalai Tesque). The protein bands were detected by enhanced chemiluminescence. Table **S2**  Table S1‐S7  Click here for additional data file
Genes (51): KIAA1210, EXOC3L1, WNT10A, TNFRSF8, PKP3, DLX3, STOX1, HOGA1, RBM47, MAPK15, KLK6, NPHS1, C5orf63, SCIN, HPCAL1, PGCKA1, SEMA3D, PDGFB, PTGS1, SLCO2A1, RHPN1, CFB, RAB36, HOOK1, GDF5, NLRP2, GALNT12, MYO5B, EPCIP, ALKAL2, KLK10, PROC, NFE2L3, FAM110C, CD7, WWC1, STC1, PATJ, DRC11, CDON, B3GNT3, CYP26C1, PKHD1L1, AGTR1, TLR2, AQP3, KCNJ13, SBK2, PAX8, DNAAF3, SSC4D

Column: CAS-113-3449-s002.docx-5-Symbol
Caption: phosphatase inhibitor cocktail (Nacalai Tesque). The protein bands were detected by enhanced chemiluminescence. Table **S2**  Table S1‐S7  Click here for additional data file
Genes (12): SLC6A17, TFPI, MAB21L1, DLX5, ITGA1, ALDH1L2, FSHR, ALKAL1, SPATA18, TRIM22, SEMA5A, SPON2
